Paper: PMC3702580
Gene lists read by software from the paper's tables and supplementary files (Rummagene). Names were converted to human gene symbols, whatever the organism studied; row order is not kept.

Column: pone.0068176.pdf-1-Top_Molecules
Genes (19): MMP12, SERPINB3, PTP4A3, FABP3, NR2E1, SERPINB2, GABRG3, FDCSP, PI3, TMEM229B, LIPH, INSIG1, CXCL8, LDB2, HMGCS1, IL1B, MMP3, SCD, ZNF626
